Paper: PMC8591768
Gene lists read by software from the paper's tables and supplementary files (Rummagene). Names were converted to human gene symbols, whatever the organism studied; row order is not kept.

Column: IJBMS-24-1146.nxml--Target
Caption: as the fluorescent dye. The used PCR primers for target genes are shown in **Table 1**  Primer sequences of target genes for RT-PCR analysis ???PPAR-gammaSREBP1cACC1SCD1HMGCRCOX-2MPOGAPDH
Genes (6): MPO GAPDH SCD PPARG PTGS2 HMGCR
